Paper: PMC12715508
Source: Rummagene, which extracts columns of genes from supplementary tables. Genes are given as human symbols even where the study used another organism, and not in the table's order.

Column: gkaf1345_supplemental_file.pdf-0-symbol
Genes (24): CAPN1, COMMD6, COQ2, DEDD, FIS1, LRRC59, LRRC8A, LZTR1, MRPL41, NDST1, NFATC2IP, NMRK1, PARP9, PGRMC2, PYGO2, RHOT1, RPL10A, STIP1, TBK1, TFG, UNG, WDR36, YRDC, ZNF277

Column: gkaf1345_supplemental_file.pdf-1-GSTO1
Genes (26): ALDH3A2, APTX, DBT, EIF5A, FBXO28, GNB2, ISCU, ISOC2, MKRN2, MORF4L2, MRPL13, NDUFC2, NGRN, NSMCE1, PDP2, PI4K2A, QRSL1, RAB5B, RBMX, SEC23A, SRD5A3, SSR1, TBCA, TM2D2, TMEM147, UBTD1

Column: gkaf1345_supplemental_file.pdf-2-DIMT1
Genes (26): ADPRM, CCNB1IP1, DCAF8, DGCR2, DHPS, DRG2, DUT, FIZ1, INO80E, LARS2, MPI, NUDC, PDAP1, POMGNT1, PRKACA, PRKAR1A, PSEN2, RANBP1, RHOB, SLC25A5, STAMBP, TMEM167B, TMEM69, TRAP1, TSPYL1, TTC7B

Column: gkaf1345_supplemental_file.pdf-3-PHF23
Genes (21): CDC37, CDK16, COA1, COMMD3, DNLZ, GOLGA5, GPATCH4, KBTBD4, MCAT, NDUFB9, NR2C1, PPP1CA, PPP1R15B, SDE2, SPG7, THOP1, TMEM63B, TRNAU1AP, YAF2, YTHDF1, ZNF207

Column: gkaf1345_supplemental_file.pdf-6-Symbol
Genes (19): ADH5, ADK, ADPRH, ATF4, ATP6V1C1, AUH, BAG1, BCAT2, BSG, CDK9, CHKB, CSNK1A1, DHPS, DNASE2, DRG2, ETFA, FEN1, FNTA, GABPB1
